Paper: PMC3241642
Gene lists read by software from the paper's tables and supplementary files (Rummagene). Names were converted to human gene symbols, whatever the organism studied; row order is not kept.

Column: gkr613.nxml--Histone_PTM
Caption: H3K4me3 (12,15–34) and constitute one of the well-established subsets highly specific for this PTM (**Table 1**)  PHD finger-containing proteins recognize modified and unmodified histone H3 tailsH3K4me3ING1ING2ING3ING4ING5JARID1A (KDM5A)KDM7A (c.e.)KIAA1718MLL1PHF2PHF8PHO23 (s.c.)PYGO1/2RAG2TAF3YNG1 (s.c.)YNG2 (s.c.)H3K4ATRXBHC80CHD4DNMT3ADNMT3LDPF3JADE1TRIM24H3K9me3Lid2 (s.p.)SMCXH3K36me3NTO1 (s.c.)H3K14ac
Genes (19): CHD4 ING4 DNMT3A PHF8 JADE1 KDM5C TRIM24 RAG2 ING5 PHF2 DNMT3L ING3 PHF21A DPF3 ING2 ING1 TAF3 KMT2A ATRX
